Source: Rummagene, which extracts columns of genes from supplementary tables. Genes are given as human symbols even where the study used another organism, and not in the table's order.

Genes (7): BCL2L2, PADI2, PTPN6, MBD2, TET2, HLA-DRB1, HLA-DRB5
Column: 12035_2025_Article_4868.nxml-Table_1-Gene

Paper: PMC12289784
